Paper: PMC5029869
Gene lists read by software from the paper's tables and supplementary files (Rummagene). Names were converted to human gene symbols, whatever the organism studied; row order is not kept.

Column: pone.0163170.s002.docx-0-Gene_symbol
Caption: (dominant and codominant adjusted for gender and genetic ancestry) under a 0.05 significance level (**S2 Table**)  Results of statistically significant associations between candidate SNPs and intolerance to the different antiretroviral classes.(DOCX)  Click here for additional data file
Genes (14): ABCC1, ABCC2, ABCC3, ABCC4, ABCG2, APOC3, CYP3A4, CYP3A5, NR1I2, SLC22A2, SLCO1B1, SLCO1B3, SLCO2B1, UGT1A3

Column: pone.0163170.s002.docx-0-Gene_symbol_1
Genes (13): ABCC1, ABCC2, ABCC3, ABCC4, ABCG2, APOC3, CYP3A4, CYP3A5, NR1I2, SLC22A2, SLCO1B3, SLCO2B1, UGT1A3

Column: pone.0163170.s001.xlsx-Plan1-Unnamed_1
Caption: cutoff of 0.8. Following this strategy, 346 SNPs in 29 candidate genes were selected (**S1 Table**)  Candidate genes and SNPs selected for case-control analysis.(XLSX)  Click here for additional data file
Genes (29): ABCA1, ABCB1, ABCC1, ABCC10, ABCC2, ABCC3, ABCC4, ABCG2, APOA5, APOB, APOC1, APOC3, CYP2A6, CYP2B6, CYP2C19, CYP2D6, CYP3A4, CYP3A5, NR1I2, SLC22A1, SLC22A2, SLC22A3, SLC22A6, SLCO1B1, SLCO1B3, SLCO2B1, UGT1A1, UGT1A3, UGT2B7
